Source: Rummagene, which extracts columns of genes from supplementary tables. Genes are given as human symbols even where the study used another organism, and not in the table's order.

Genes (43): ARB2A, CELF2, CELF4, DDX17, DHX9, DYRK1A, ESRP2, FXR2, HNRNPL, HNRNPM, KHDRBS1, MBNL1, MBNL2, NSRP1, PQBP1, PTBP1, RBFOX1, RBFOX2, RBFOX3, RBM10, RBM15B, RBM17, RBM24, RBM25, RBM5, RBMX, REST, RNPS1, SAP18, SFPQ, SREK1, SRRM4, SRSF1, SRSF10, SRSF12, SRSF2, SRSF3, SRSF5, SRSF6, SRSF7, SRSF9, THRAP3, ZC3H10
Column: aging-13-202393-s011.xlsx-Sheet1-Unnamed_1
Caption: associated with 44 SFs (|R| ≥ 0.4 and adjusted P < 0.05) (Figure 5A, **Supplementary Table 10**)

Genes (79): ADAMTS2, ADRA1A, ANGPT1, ARAP1, ATP2B4, BCAM, CAB39L, CASP8, CCL14, CD70, CHEK1, CHRNB1, CLIP3, CLSTN1, COL18A1, CXCL12, DAB2IP, DACT3, DECR2, DIXDC1, DMD, DMKN, DMPK, DTNA, FAXDC2, FLNA, GJC1, GNPDA1, GRIK2, HLF, HOXC6, INHBA, ITGB4, KCNAB2, KIF12, KRT15, LAS1L, LRRC32, MAP3K20, MROH6, MTMR11, MUTYH, NEK2, NFYA, NSD2, ODF2, PCED1A, PIWIL4, PKP4, PLEKHG5, PNKD, POMGNT1, PPP1R1A, PTPRE, PTPRF, PXYLP1, RAD54B, RBP7, RGMB, RTEL1, RTKN, RUMY1, RUVBL2, SFMBT1, SH3BP2, SHANK2, SLC13A3, SMAD6, SP140L, SPTB, SVIL, TGFBR3, TMEM151B, TNS1, TPM1, ZC3H18, ZFYVE28, ZNF195, ZNF707
Column: aging-13-202393-s003.xlsx-Sheet1-Table_S2_Differently_expressed_genes_DEGs_of_the_280_parent_genes
Caption: tissues, a total of 79 DEGs involving 97 DEAS events were observed (Figure 2B, **Supplementary Table 2**)

Genes (56): ADAMTS2, ADRA1A, ANGPT1, ARAP1, ATP2B4, CAB39L, CASP8, CCL14, CHEK1, CHRNB1, CLIP3, CLSTN1, CXCL12, DACT3, DIXDC1, DMD, DMPK, DTNA, FLNA, GRIK2, HLF, INHBA, ITGB4, KCNAB2, KIF12, KRT15, LAS1L, MAP3K20, MROH6, MTMR11, MUTYH, NEK2, NFYA, ODF2, PKP4, PNKD, POMGNT1, PPP1R1A, PTPRF, RAD54B, RBP7, RGMB, RTKN, RUMY1, SFMBT1, SMAD6, SP140L, SVIL, TGFBR3, TMEM151B, TNS1, TPM1, ZC3H18, ZFYVE28, ZNF195, ZNF707
Column: aging-13-202393-s004.xlsx-Sheet1-Table_S3_Spearman_correlation_analysis_of_DEGs_and_DEAS_events
Caption: almost half of these 69 DEAS events were AP events (44.93%) (Supplementary Figure 1, **Supplementary Table 3**)

Paper: PMC7906195
